Paper: PMC4090262
Source: Rummagene, which extracts columns of genes from supplementary tables. Genes are given as human symbols even where the study used another organism, and not in the table's order.

Column: v1.xml-Table_2-Gene
Genes (7): PPP6C, TTN, TRPM6, GUCY2C, KALRN, PRKAA2, PIK3R4

Column: v1.xml-Table_3-Gene
Genes (5): GNA11, NRAS, GNAQ, KIT, BRAF

Column: v1.xml-Table_4-Gene
Genes (12): DGKI, ADAMTS18, KDR, NF1, RAC1, EPHA4, EPHA7, ALK, SYK, STK31, TAF1L, ERBB4
